Paper: PMC11737349
Source: Rummagene, which extracts columns of genes from supplementary tables. Genes are given as human symbols even where the study used another organism, and not in the table's order.

Column: main.nxml-Table_1-Gene
Genes (8): B3GALNT1 B3GAT2 COL19A1 COL9A1 IQCJ-SCHIP1 PARP14 SDHAF4 SLC49A4
